Paper: PMC11612904
Source: Rummagene, which extracts columns of genes from supplementary tables. Genes are given as human symbols even where the study used another organism, and not in the table's order.

Column: Table_2.XLSX-SupplementalTable_FullDMLList-geneID
Genes (506): ABLIM2, ACBD3, ACSS1, ADAM33, ADAMTS14, ADAMTS2, ADAMTSL5, ADARB2, ADCK1, ADCY5, ADRB3, AGK, AHCYL1, AKAP9, ALAS2, ALDH3A2, ALK, ALLC, ALPP, ALX4, AMBRA1, AMOTL1, ANK2, ANKHD1, AP2A2, AP5M1, APBA2, APTX, ARFGEF2, ARG2, ARHGAP10, ARHGAP23, ARHGAP24, ARHGAP33, ARL1, ARMC9, ASAP2, ASAP3, ATF2, ATOH8, ATP6V0E1, ATP8A1, B3GLCT, BASP1, BICDL1, BIK, BLCAP, BMP8B, BRD2, BTBD7, BTN2A2, BTRC, C3orf18, CA9, CAB39, CABLES2, CACNA1C, CACNA1H, CACNB2, CADM4, CAMK2D, CAND2, CARD14, CARS1, CAVIN1, CBFA2T3, CCDC154, CCDC171, CCNA1, CD37, CD58, CD9, CDH13, CDH22, CDH23, CDHR5, CDK14, CDK5RAP2, CDKL5, CDR2L, CDSN, CELF1, CELF4, CFAP100, CGA, CGB1, CHAF1A, CHD7, CHODL, CHRNB3, CHST3, CHST8, CHTF18, CIDEA, CIDEC, CLASP2, CLDN18, CLEC1A, CLMN, CLPS, CNGB3, CNIH3, CNIH4, CNN2, CNR2, CNTN4, CNTN5, CNTNAP2, COL23A1, COXFA4L2, CSDE1, CSMD1, CTNNAL1, CUX1, CUX2, CWC27, CXADR, CXCL16, CYP1A1, CYP24A1, CYSTM1, CYTH1, CYTL1, DAAM1, DAW1, DCDC2, DCN, DCPH1, DDIAS, DEFB135, DFFB, DIAPH2, DIDO1, DIP2C, DKC1, DLG5, DNAAF10, DNAAF11, DNAH17, DNAJB6, DNAJC7, DNMT3A, DOCK10, DPP10, DTX1, DYNC2LI1, ECT2, EDF1, EEF1D, EFNA5, EGFL8, EGFLAM, EHD1, EIF2AK1, EIF4A2, ELFN1, ELOVL2, EMC10, ENPP6, EPB41L2, EPB41L3, EPHB2, EPS15L1, ESR1, ESYT3, ETV6, EVI5L, EXTL3, EYS, EZH1, F10, FAM13A, FAM149A, FAM3A, FBXO6, FEZ2, FOXP4, FRK, GALNT10, GALNT9, GDPD5, GLI2, GLIS3, GLOD4, GOLIM4, GPATCH2, GPR12, GPR137B, GPR158, GPRC5C, GPX5, GRAMD4, GRB10, GRB2, GREB1, GRHL2, GRM1, GRM7, GSC2, GSTA3, GUCA1A, H2AC6, H2BC12, H4C16, HBP1, HDAC4, HECW1, HELT, HEPACAM2, HIP1, HLA-DQA1, HS3ST6, HSD17B12, HSD3B2, IFT38, IFT88, IGF1R, IGLON5, IL3, IMPDH1, INF2, INPP5A, IRF1, IRF4, ISOC2, ITGB2, ITGB5, ITPK1, KANSL1, KAZN, KCNJ1, KCNN3, KCNQ2, KCTD4, KDM3B, KDM6B, KHDRBS2, KIAA1549L, KLF14, KLHDC2, KLHL29, KLK3, KPNA2, KRT5, LDHAL6A, LGALS4, LHFPL2, LHPP, LIME1, LINGO1, LIPI, LRBA, LRCOL1, LRFN2, LRP1, LRRK1, LRTM2, LTV1, LUZP2, LYPD1, MACROD1, MAD1L1, MAGI1, MAML2, MAP7D3, MAPKAP1, MAST4, MATN1, MBLAC1, MBNL2, MCF2L, MCOLN2, MCTP1, MDFI, MED7, MEGF10, METTL16, METTL21C, MFRP, MICAL2, MILR1, MIPOL1, MLH3, MS4A13, MSANTD3, MYBPC1, MYO18A, MYO1D, MYO5A, MYO7A, NAV2, NBR1, NCK2, NCOR2, NDNF, NDUFA6, NEK9, NELL2, NES, NETO1, NFATC4, NIPAL2, NISCH, NMNAT3, NOC2L, NOTCH1, NOVA2, NR6A1, NRXN1, NTM, NUDT19, NUP43, OGFOD3, OPCML, OR4K2, OSBP2, OSBPL5, PANK4, PAX3, PCSK6, PDE8B, PEX14, PHF1, PHLDB1, PI4K2A, PIP5K1C, PITPNC1, PLAC8L1, PLAG1, PLCH2, PLXDC2, PLXNB2, PMFBP1, PNPLA7, PNPLA8, POLM, POLR2L, POLR3G, POMC, POU2AF3, PPM1K, PPP1R13B, PRAM1, PRDM16, PRICKLE4, PRKAG2, PRKCE, PRKCZ, PRSS35, PRTG, PSMB2, PSMD11, PSORS1C1, PTGES3, PTPRN2, PXN, QKI, RAB6B, RABEP2, RAD51B, RADIL, RAE1, RALYL, RASGRP3, RASSF6, RBBP7, RBM12B, RBM3, RD3, REPS1, RERG, RGS12, RHOBTB2, RIMBP2, RIMS1, RMDN2, RNF135, RNF166, RNF180, RNGTT, RNLS, ROPN1, RPIA, RPL31, RPN2, RPS20, RPS6KA4, RPTOR, RRP1, RUVBL1, RYR1, RYR3, SATB2, SCML2, SCN2A, SDK1, SDK2, SEMG1, SEZ6, SH3TC1, SHANK2, SHANK3, SHCBP1L, SHOC1, SIK3, SIN3A, SLC12A4, SLC12A5, SLC15A5, SLC17A2, SLC29A3, SLC30A7, SLC35F3, SLC38A11, SLC44A4, SLC5A6, SLC6A1, SLC7A10, SNRPG, SNX8, SOX13, SOX9, SPAG11B, SPAG9, SPIDR, SPN, SPPL3, SPX, SRL, STAG1, STAMBPL1, STK32C, STK39, STRN3, STX16, SUPV3L1, SVEP1, SYNPO2, SYNPR, SYT2, SYT7, TAF5, TAP1, TBC1D16, TBCD, TBL2, TBX4, TBX5, TCERG1L, TCTN3, TENM3, TENM4, TFAP2C, TFIP11, TIFAB, TKT, TMEM184B, TMEM229A, TMEM82, TNFRSF9, TNRC18, TNS3, TNXB, TPD52, TPST2, TRIM31, TRPM3, TRRAP, TSEN34, TSNARE1, TSPOAP1, TTLL13, TVP23B, UBE2O, UCHL1, UGT1A10, UNC45B, UNC80, UNKL, USP7, VAMP1, VCAM1, VEZT, VIL1, VPS4A, VSTM4, WNT8B, WWC1, WWOX, XKR7, ZBTB46, ZFP36L2, ZMPSTE24, ZNF248, ZNF275, ZNF343, ZNF354A, ZNF395, ZNF423, ZNF438, ZNF544, ZNF587B, ZNF704, ZNF713, ZNF771, ZNF85
